Source: Rummagene, which extracts columns of genes from supplementary tables. Genes are given as human symbols even where the study used another organism, and not in the table's order.

Genes (16): TSHR AXIN1 ERCC2 KDM6B RET RELN APC TERT ATM POLE DOCK9 CPAMD8 ALK MSH6 ROS1 TP53
Column: cancers-17-02429.nxml-Table_2-Genes

Genes (19): ALK MET DOCK9 PIK3CA MLH1 ROS1 AXIN1 ERBB2 DICER1 PTEN EZH1 RELN CPAMD8 ATM POLE AKT1 ERCC2 TSHR EIF1AX
Column: cancers-17-02429.nxml-Table_4-Mutations_Number

Paper: PMC12346461
